Paper: PMC3886922
Gene lists read by software from the paper's tables and supplementary files (Rummagene). Names were converted to human gene symbols, whatever the organism studied; row order is not kept.

Column: pgen.1004075.s008.doc-0-Table_S3_Details_of_SNPs_used_in_analyses
Caption: (A–B) Markers are ordered along chromosomes as in **Table S3**  Details of SNPs used in analyses.(DOC)  Click here for additional data file
Genes (73): A2M, ACO1, ANKRD17, ARHGAP5, ATOSA, BTBD7, C8B, CCAR1, CETN3, CHORDC1, CLIP2, CLTA, CNKSR2, COG5, COPS2, CRLS1, DNAAF10, DYRK4, EGR1, EPS15, ETFA, FAM13A, G3BP2, GNPAT, GSTK1, GSTO2, GTF2H2, HECTD1, HSDL2, ILKAP, LANCL2, LNPEP, MAP1B, MCCC2, MIA3, MICU3, MT-ND2, MTMR14, MYCBP2, NCOA3, NDFIP2, NFIL3, OSBPL6, PECAM1, PHF3, PIK3C3, PITPNC1, PLIN2, PLPPR1, PPP3R1, PPP4R3A, PRRC2C, PTPRM, RASGRP1, RB1CC1, REEP5, RPS4X, RRP15, RSF1, SECISBP2, SLC22A2, SLC38A2, SMARCA1, SNX2, STIM2, TJP2, TMEM135, TNPO1, TUT7, USP47, VWF, YWHAQ, ZFAND5
